Paper: PMC10344808
Source: Rummagene, which extracts columns of genes from supplementary tables. Genes are given as human symbols even where the study used another organism, and not in the table's order.

Column: main.pdf-24-Formula
Genes (7): ATP5PF, F2, F3, F5, F7, F8, F9
